Gene lists read by software from the paper's tables and supplementary files (Rummagene). Names were converted to human gene symbols, whatever the organism studied; row order is not kept.

Genes (7): NFKBIA, CKMT2, DDIT4, RGS4, DKK2, LECT2, SCD
Column: v1.xml-Table_1-Gene_name

Paper: PMC13572530
